Paper: PMC6438438
Gene lists read by software from the paper's tables and supplementary files (Rummagene). Names were converted to human gene symbols, whatever the organism studied; row order is not kept.

Column: ijo-54-05-1704.nxml--Gene
Caption: digested with trypsin, and subjected to LC-MS/MS analysis. The protein identification is presented in **Table II**  Identification of differentially expressed proteins in osteosarcoma tissues compared with soft callus tissuesMTPNPPIAPEBP1PSMB4LDHAANXA1ALDOAUQCRC1YWHAHTPM4ENO1GANAB 106.81/5.74HSP90B1S100A11PSMB6ANXA4ANXA5CAPZA2LDHBSTRAPRAB28LMNATXNEEF1GSH3BGRL3CALRHSPA5IDH1APOA1TTRPRDX2RSU1RPLP0 34.254/5.71
Genes (31): ALDOA, ANXA1, ANXA4, ANXA5, APOA1, CALR, CAPZA2, EEF1G, ENO1, HSP90B1, HSPA5, IDH1, LDHA, LDHB, LMNA, MTPN, PEBP1, PPIA, PRDX2, PSMB4, PSMB6, RAB28, RSU1, S100A11, SH3BGRL3, STRAP, TPM4, TTR, TXN, UQCRC1, YWHAH
